Paper: PMC8060081
Source: Rummagene, which extracts columns of genes from supplementary tables. Genes are given as human symbols even where the study used another organism, and not in the table's order.

Column: JHE2021-6674744.nxml--Genes
Caption: list of 53 drugs was regarded as potentially meeting possible drug therapy for OA (**Table 3**)  Candidate drugs targeting genes with OAPTGS2MMP9IL1RNCCL2TNFIL6NGFVEGFA
Genes (22): BCL2L1, CASP3, CCL2, CD40, CXCL8, HMGB1, IL10, IL1RN, IL6, MAPK8, MMP13, MMP9, NGF, NLRP3, NOTCH1, PTGS2, RELA, STAT3, TNF, TNFRSF1B, TP53, VEGFA

Column: JHE2021-6674744.nxml--Gene
Caption: list of 53 drugs was regarded as potentially meeting possible drug therapy for OA (**Table 3**)  Candidate drugs targeting genes with OAPTGS2MMP9IL1RNCCL2TNFIL6NGFVEGFA
Genes (8): CCL2, IL1RN, IL6, MMP9, NGF, PTGS2, TNF, VEGFA

Column: 6674744.f1.txt--T
Caption: All gene names are shown in Appendix S1  Click here for additional data file
Genes (522): ABCB1, ABCC1, ABCC2, ABCC3, ABCC4, ABCC5, ABCG2, ACADVL, ACE, ACHE, ACOT8, ADA, ADAM33, ADAM9, ADAMTS4, ADIPOQ, ADORA1, ADORA2A, ADORA2B, ADORA3, ADRA1D, ADRA2A, ADRB1, ADRB2, AGO2, AGT, AGTR1, AHR, AKR1B1, AKR1C3, AKT1, AKT2, AKT3, ALB, ALOX12, ALOX12B, ALOX15, ALOX5, ALOX5AP, AMACR, ANGPT2, ANO1, ANXA1, APC, APOA1, APOA4, APOB, APOE, APP, AR, AREG, ARNT, ASPN, ATF2, ATF3, ATF4, ATM, ATP2A1, ATP2A2, ATP2A3, ATR, AVPR2, BAX, BBC3, BCL2, BCL2L1, BDKRB1, BDKRB2, BDNF, BEST2, BIRC5, BMP4, BRAF, C5, CALR, CANX, CASP3, CASP6, CASP7, CASP8, CASP9, CASR, CAV1, CCL15, CCL2, CCL24, CCL27, CCL28, CCL4, CCL5, CCN2, CCND1, CCR3, CCR5, CD14, CD274, CD4, CD40, CD40LG, CD93, CDA, CDC25A, CDH1, CDK4, CDKN1A, CDKN2A, CEACAM1, CEBPD, CES1, CES2, CFL1, CFLAR, CFTR, CHEK1, CHI3L1, CHIT1, CHUK, CLCA1, CLCN3, CLDN7, CLU, COL1A2, COL4A3, COPS3, COPS5, COPS7A, CREB1, CREBBP, CRH, CRP, CSF2, CSF3, CTNNB1, CUL1, CUL3, CUL4A, CX3CL1, CX3CR1, CXCL1, CXCL12, CXCL2, CXCL8, CXCR2, CXCR4, DDB2, DDIT3, DHODH, DIO2, DKK1, DLG5, DLK1, DLL1, DNAJB4, DUSP1, DUSP10, E2F1, EGFR, EGR1, ELF3, ELK1, EP300, EPHX1, EREG, ESR1, ESR2, ETV3, ETV4, F13A1, F2, F2RL1, F2RL3, F3, F5, F7, FAAH, FAAH2, FAS, FASLG, FCER1A, FCER1G, FCGR3A, FGB, FGF2, FGFR1, FHL2, FLT1, FOS, FPR1, FPR2, GADD45A, GADD45G, GAS6, GDF15, GHRL, GJA1, GLP1R, GP1BA, GP6, GPX2, GSK3B, GSTM1, GSTP1, GSTT1, GZMB, H3-3A, H3-3B, HGF, HIF1A, HLA-A, HLA-B, HLA-C, HLA-DPB1, HLA-DQB1, HLA-DRB1, HM13, HMGB1, HMOX1, HNMT, HNRNPK, HPGD, HRAS, HSD11B2, HSPA1A, HSPA1B, HSPB1, HSPB2, HTR2A, ICAM1, ICAM5, ID1, IDO1, IFNA1, IFNG, IGF1, IGF1R, IGF2, IGF2R, IGFBP3, IGFBP6, IKBKB, IL10, IL12B, IL13, IL13RA2, IL17A, IL18, IL1A, IL1B, IL1R2, IL1RN, IL2, IL24, IL32, IL4, IL6, ILRUN, INS, INSR, IRS1, IRS2, ITGA2, ITGA2B, ITGA6, ITGB1, ITGB2, ITGB3, ITGB4, JAK2, JAK3, JUN, KCNMA1, KCNN4, KISS1, KLK10, KLK11, KLK3, KNG1, KRAS, LEP, LEPR, LGALS3, LIMK1, LPA, LPAR1, LPAR3, LSP1, LTA, LTA4H, LTC4S, MAP2K7, MAP3K1, MAP3K11, MAP3K7, MAPK1, MAPK14, MAPK3, MAPK8, MAPK9, MAPKAPK2, MAPT, MC4R, MCL1, MDM2, MEFV, MGAT3, MIF, MITF, MKI67, MMP1, MMP13, MMP2, MMP3, MMP7, MMP9, MS4A2, MST1R, MT-CO2, MTHFR, MTOR, MTR, MUC1, MUC6, MUSK, NAT1, NAT2, NCF1, NCF2, NCSTN, NF1, NFKB1, NGF, NLRP3, NOD2, NOS2, NOS3, NOTCH1, NOX1, NOX3, NOX4, NOX5, NPW, NQO1, NR3C1, NR4A1, NR4A2, NTF3, ODC1, OLR1, OPRM1, OSM, P2RX1, P2RX3, PABPN1, PDCD5, PDE5A, PEAR1, PHB1, PIK3CG, PLA2G4A, PLA2G6, PLAU, PLAUR, POMC, PON1, PON2, POR, PPARD, PPARG, PPBP, PPP1R13L, PRDX1, PRKAA1, PRKACA, PRKCB, PRKCD, PRKG1, PRL, PRMT1, PRSS8, PSEN1, PSENEN, PSIP1, PSMC5, PSMD1, PTEN, PTGDR, PTGDS, PTGER1, PTGER2, PTGER3, PTGER4, PTGES, PTGFR, PTGIR, PTGIS, PTGR2, PTGS1, PTGS2, PTK2, PTK2B, PTP4A1, PTPN22, PTPN6, PXN, RAD51, RAF1, RARB, RBX1, RELA, RHEB, RHOA, RIPK4, RNASEL, ROCK1, ROCK2, RPS6KA5, RRM1, S100A12, S100A8, S100A9, S100P, SBNO2, SCARB1, SCD, SELE, SEMA4C, SERPINA1, SERPINB5, SERPINC1, SERPINE1, SERPINH1, SLC19A1, SLC22A6, SLC22A8, SLC23A2, SLC26A3, SLC26A5, SLC28A1, SLC37A4, SLC46A1, SLC5A12, SLC5A8, SLC75A1, SLC7A11, SLC9A2, SLC9A3, SLCO1C1, SMAD3, SNCA, SOCS1, SOCS2, SOCS3, SOD1, SOD2, SP1, SP3, SP4, SPARC, SPINK1, SPOP, SPP1, SRC, STAT1, STAT3, STAT5A, STK11, SULT1A1, SUPT20H, TAC1, TAS2R50, TBX2, TBXA2R, TBXAS1, TBXT, TCF7L2, TEK, TGFB1, TGFBR2, THBD, TIMP1, TIMP2, TIMP3, TLR2, TLR3, TLR4, TMSB4X, TNF, TNFRSF10B, TNFRSF1A, TNFRSF1B, TNFSF10, TNFSF11, TNFSF12, TNFSF13B, TNNI3, TOP1, TP53, TPMT, TPSAB1, TRPV1, TTR, TXN, UBC, UGT1A1, UGT1A10, UGT1A6, UGT1A9, UGT2B7, VASP, VCAM1, VDR, VEGFA, VEGFB, VEGFC, VEGFD, VHL, VIM, VKORC1, WT1, XIAP, ZNF410, ZW10
